Source: Rummagene, which extracts columns of genes from supplementary tables. Genes are given as human symbols even where the study used another organism, and not in the table's order.

Genes (19): ATXN1 NOTCH2NLC DMPK ATXN3 AR ZIC2 SOX3 NOP56 ARX PPP2R2B JPH3 PRDM12 ATXN7 FOXL2 ATN1 PHOX2B TCF4 CACNA1A TBP
Column: 41431_2024_1542_MOESM1_ESM.pdf-1-Gene

Paper: PMC11061289
